Paper: PMC9635796
Source: Rummagene, which extracts columns of genes from supplementary tables. Genes are given as human symbols even where the study used another organism, and not in the table's order.

Column: wjon-13-320-s016.xlsx-Sheet1-id
Caption: prognostic factors for patients with NSCLC (Supplementary Material 4B, C and Supplementary Material 15, **16**)  Multivariate Cox regression analysis of anlotinib-respond markers  Click here for additional data file
Genes (13): ALPI, ANKRD29, ANKRD65, CPED1, FCRLB, FOXL1, FSTL3, SCN4A, STRIP2, TESMIN, TRIM6, ZKSCAN4, ZNF655

Column: wjon-13-320-s015.xlsx-Sheet1-gene
Caption: stage were independent prognostic factors for patients with NSCLC (Supplementary Material 4B, C and **Supplementary Material 15**)  Univariate Cox regression analysis of anlotinib-respond markers  Click here for additional data file
Genes (55): ALPI, ANKRD29, ANKRD65, AREG, CCDC121, CHKA, CPED1, CRYBG2, CYP2U1, DAPK2, DNALI1, DTNBP1, FCRLB, FOXL1, FSTL3, GGTLC1, HMGA1, INHBA, JPH1, KRT81, KRT86, L1CAM, LAMA3, LRFN4, LRIG1, MERTK, MPP7, MT1A, MYEOV, PLAUR, PLOD1, PMEPA1, PPM1M, PRKCE, PSCA, RHOD, RIPK2, RPS6KA5, RTL5, SBK3, SCN4A, SIX1, SLC7A5, SP6, STK33, STRIP2, TESMIN, TFAP2A, TNFRSF19, TNS4, TPPP, TRIM6, TTC39B, ZKSCAN4, ZNF655

Column: wjon-13-320-s014.xlsx-Sheet1-Symbol
Caption: and selection operator (LASSO) regression and multivariate Cox regression [9] (Figure 1f, g and **Supplementary Material 14**)  Anlotinib-responsive markers  Click here for additional data file
Genes (1258): AAMDC, AARS1, AASS, ABCA12, ABCA5, ABCG2, ABHD1, ABHD14B, ABI3BP, ABO, ACHE, ACKR3, ACOT11, ACOX2, ACP3, ACP5, ACP6, ACTBL2, ACVR1B, ACY3, ADAM12, ADAM19, ADAMTS15, ADAMTS2, ADAMTSL1, ADGRB2, ADGRF1, ADGRF5, ADGRG1, ADIRF, ADM, ADM2, ADRB1, ADSS1, AGR2, AHRR, AIF1L, AIFM3, AK7, AKAP6, AKR1C1, AKR1C2, AKR1C3, ALCAM, ALDH1L1, ALDH3A1, ALDH3B1, ALDH3B2, ALDH5A1, ALOX12B, ALOXE3, ALPI, ALPK2, AMTN, AMY2B, ANK2, ANK3, ANKDD1B, ANKMY1, ANKRD1, ANKRD13D, ANKRD22, ANKRD28, ANKRD29, ANKRD33, ANKRD6, ANKRD65, ANO9, ANTXR1, ANXA8L1, AOC1, AOC3, AOPEP, AP1M2, APOBEC3B, APOC1, APOE, APOLD1, AQP3, AQP7, ARAP2, AREG, ARHGAP20, ARHGAP30, ARHGAP8, ARHGEF16, ARHGEF25, ARHGEF26, ARHGEF35, ARID3A, ARLN, ARMCX1, ARMH4, ARNT2, ASB2, ASNS, ASPG, ASS1, ATG101, ATL1, ATOH8, ATP10A, ATP2A3, ATP2B2, ATP2C2, ATP6V1E2, ATP8A1, ATP8A2, AVL9, AVPR2, B3GALT5, B3GNT6, B4GALNT3, B9D2, BACE1, BAG1, BAMBI, BATF, BCHE, BDH1, BDKRB1, BEGAIN, BGN, BICC1, BICDL1, BICDL2, BIRC7, BLNK, BMP4, BMP5, BMP7, BRCA1, BSN, BSPRY, BST2, BTC, BTD, C10orf95, C11orf86, C12orf75, C19orf33, C1QL4, C1QTNF1, C1orf115, C1orf116, C1orf21, C1orf210, C2orf72, C3, C3orf52, C4B, C4orf54, C7orf57, C9orf40, CA2, CABP4, CACNA1D, CACNA1H, CACNG4, CACNG6, CAPN8, CAPN9, CARD14, CARD16, CARNS1, CASD1, CASZ1, CBLC, CCDC107, CCDC121, CCDC136, CCDC148, CCDC180, CCDC190, CCDC71L, CCDC74A, CCDC74B, CCDC78, CCDC80, CCL22, CCNA1, CCP110, CCR3, CD163L1, CD164L2, CD34, CD7, CD74, CD79A, CD99, CDA, CDC42EP1, CDC45, CDC50B, CDH1, CDH11, CDH3, CDH5, CDK2AP2, CDON, CDYL2, CELSR1, CEMIP, CENPK, CFAP46, CFAP58, CFAP69, CFAP74, CFB, CFH, CGB5, CHAC1, CHCHD10, CHDH, CHI3L1, CHI3L2, CHKA, CHN1, CHST4, CHST6, CIB2, CIB4, CLBA1, CLCF1, CLDN10, CLDN11, CLDN12, CLDN15, CLDN24, CLDN3, CLDN4, CLDN7, CLEC7A, CLGN, CLIC3, CLMN, CLU, CNN1, CNNM4, COBLL1, COL12A1, COL16A1, COL17A1, COL4A5, COL4A6, COL6A1, COL8A1, COL9A2, COLGALT1, COMTD1, CORO1A, CORO1B, COXFA4L2, CP, CPA4, CPE, CPED1, CPNE4, CPNE7, CPQ, CPSF4, CRABP2, CRACDL, CRB3, CREG1, CRLF2, CRYBG2, CSF1R, CSGALNACT1, CSPG4, CSRP3, CTSH, CTSS, CTSV, CXCL2, CXCR3, CYBRD1, CYGB, CYP1A1, CYP24A1, CYP26B1, CYP2U1, CYP4X1, DAPK2, DCLK2, DDIT3, DDRGK1, DDX60, DENND2A, DGKA, DHRS3, DIO2, DIO3, DISC1, DISP2, DMBT1, DMBX1, DMRT2, DNAAF3, DNAI1, DNAJB5, DNAJC1, DNAJC15, DNAL4, DNALI1, DOCK10, DOCK11, DPP3, DPYSL2, DRC3, DSC2, DSEL, DTNBP1, DTX3, DUS4L, DUSP4, DUSP9, DYNLRB1, DYSF, EBI3, ECM1, EDA2R, EDIL3, EDN1, EDN2, EDNRA, EEPD1, EFNB1, EFR3B, EGFL6, EGFL7, EGR1, EHD3, ELF3, ELMO3, ELMOD1, EMB, EMID1, EMILIN2, EML4, EML5, EML6, EMP2, ENTPD3, ENTREP1, EPB41L2, EPCAM, EPHA1, EPN3, EPPK1, EPS8L1, ERBB3, ERCC6, ERMP1, ERP27, ERV3-1, ESPNL, ESRP1, ESRP2, ETHE1, ETV4, EVC, EXOC3L4, EXOSC5, EZH2, F2R, FABP6, FADS3, FAM114A1, FAM169A, FAM171B, FAM20A, FAM86B1, FAM89A, FAT2, FAT4, FBLN1, FBLN2, FBXL16, FBXO36, FCRLB, FES, FGF1, FGF13, FGF19, FGFRL1, FHDC1, FHIP1A, FHL2, FIGNL1, FILIP1L, FKBP7, FMNL1, FOLR1, FOS, FOXA2, FOXC1, FOXF1, FOXI1, FOXJ1, FOXL1, FOXO4, FREM1, FRMD3, FRMPD3, FSTL1, FSTL3, FSTL5, FUT1, FUT2, FUT3, FZD4, GABARAPL1, GABRD, GABRE, GALNT12, GALNT5, GAREM2, GAS6, GASK1B, GATA3, GATM, GBP2, GDAP1, GDF15, GDF5, GGT1, GGT5, GGTLC1, GJC2, GLS2, GLT8D2, GNB3, GNG2, GOLGA7B, GOLT1A, GOT1, GP6, GPC4, GPNMB, GPR132, GPR137C, GPR143, GPR158, GPR87, GPRC5A, GPRC5B, GPX3, GRB14, GRHL1, GRHL2, GRHL3, GRIN1, GRIN2A, GRK2, GRK3, GRM2, GRTP1, GSAP, GSTA2, GSTA4, GSTM4, GSTO2, GSTP1, GULP1, GXYLT2, H1-0, H1-10, H1-3, H1-4, H2BC13, H2BC18, HAPLN1, HCAR2, HCN4, HDAC9, HECA, HERC5, HES1, HEY1, HEYL, HHAT, HID1, HKDC1, HLA-A, HLA-B, HLA-C, HLA-DPA1, HLA-DPB1, HLA-DRA, HLA-F, HMCN1, HMGA1, HMOX1, HOOK1, HORMAD1, HPDL, HPGD, HPN, HR, HS6ST2, HSD11B2, HSF4, HSH2D, HSPA8, HSPB8, HSPG2, HYDIN, HYI, ICAM1, ICAM2, ICOSLG, ID3, IFI27, IFI44L, IFITM1, IFNGR1, IFT57, IGDCC4, IGFBP2, IGFBP5, IGFBP7, IGFBPL1, IGSF9, IL17RE, IL1R1, IL1RAPL1, IL1RAPL2, IL1RN, IL24, IL32, IL33R, IL36RN, INA, INHBA, INHBB, INHBE, IQANK1, IRF5, IRF6, IRF7, IRGQ, IRS1, ISM1, ITGB2, ITGB6, ITPK1, IVL, JAG2, JAKMIP2, JDP2, JPH1, JPH2, JSRP1, KALRN, KANK1, KANK3, KASH5, KCNAB3, KCNB1, KCNF1, KCNG1, KCNH1, KCNH2, KCNJ12, KCNK12, KCNK3, KCNMB4, KCNN3, KCNQ2, KCNQ3, KDF1, KDM2A, KHDRBS3, KIAA0040, KICS2, KIF12, KIF15, KIF21B, KIF26A, KIF5A, KLF8, KLHDC9, KLK14, KLK5, KPNA7, KRT16, KRT17, KRT7, KRT81, KRT86, KRTCAP3, L1CAM, LAD1, LAG3, LAMA1, LAMA3, LAMP3, LAPTM5, LARGE2, LAT2, LDLRAD2, LDOC1, LGR4, LIMD2, LIMK1, LMO3, LMX1B, LONRF2, LOXL1, LOXL4, LRATD2, LRFN4, LRG1, LRIG1, LRP4, LRRC20, LRRC3, LRRC34, LRRC46, LRRC75B, LRRC8B, LRRCC1, LRRN4, LTB, LTC4S, LTF, LYPD3, LZTS3, MAB21L4, MACC1, MAGEC2, MAGED1, MAGED2, MAGEH1, MAJIN, MAL, MAL2, MAMLD1, MAN2A2, MANBA, MAP2, MAP3K1, MAP3K8, MAP4K3, MAP6, MAP7, MAPK11, MAPK13, MAPK15, MAPK8IP2, MARCHF3, MARCHF9, MARCO, MARVELD3, MATK, MATN2, MAVS, MBD6, MBNL3, MCAM, MCF2L, MCIDAS, MCOLN3, MCTP1, MCTP2, MDFIC, MDGA1, MDK, MEGF9, MERTK, MEST, MET, METRN, METTL27, MFAP2, MGAT4A, MGAT4C, MICB, MISP, MKS1, MKX, MLH3, MLPH, MLXIPL, MMP11, MMP19, MMP24, MMP24OS, MN1, MNX1, MOB3C, MPP7, MRC2, MRPL11, MRPS24, MT1A, MT1E, MT1M, MTCL2, MUC1, MUC20, MUC21, MUC3A, MUC4, MX1, MX2, MXRA7, MYBPH, MYCBPAP, MYEOV, MYG1, MYL9, MYO1D, MYO3B, MYO5B, MYO5C, MYO6, MYT1, N4BP2, NAALADL2, NAGS, NAP1L5, NAPSA, NAT16, NATD1, NCF2, NCMAP, NDP, NDUFV1, NEBL, NECTIN4, NFAM1, NFATC2, NIBAN1, NKD2, NKX2-8, NKX3-1, NLRP12, NMU, NOL12, NOS3, NOTCH3, NPAS2, NPC1, NPIPB2, NPR3, NPTX2, NPW, NR2F1, NR2F2, NR4A1, NREP, NRIP1, NRP2, NSUN5, NT5DC4, NTN1, NUAK1, NUDT13, NUDT14, NUDT8, NUP210, NWD1, NXPH4, NYAP2, NYNRIN, OASL, OCLN, ODAD4, OLFML2A, OLFML3, OLR1, OPRL1, OPTN, OR2A7, OR2T33, OR2T8, OSBP2, OSR1, OTUD6B, OVOL1, OVOL2, OXTR, P2RX7, P2RY2, P3H1, P3H2, PAEP, PALLD, PALM, PANX2, PAPPA, PARD3B, PARM1, PARVA, PAX8, PAX9, PCDH1, PCDHA6, PCDHB2, PCED1B, PCK2, PCOLCE, PCSK5, PDE6B, PDE7B, PDE9A, PDGFRB, PDGFRL, PDZK1IP1, PEAR1, PEG10, PER2, PFKFB2, PFN2, PGCKA1, PGPEP1, PHETA1, PHLDA3, PI16, PIEZO2, PIK3R3, PINK1, PITPNM1, PIWIL4, PLA2G4C, PLA2G6, PLAAT2, PLAAT4, PLAT, PLAU, PLAUR, PLCB2, PLCH1, PLEKHA6, PLEKHG1, PLEKHG6, PLEKHH2, PLEKHO2, PLOD1, PLPPR3, PLSCR4, PLTP, PLXNA2, PMEPA1, PNMA2, PNRC1, PODXL, POLD4, PON3, POU2AF3, PPIC, PPM1E, PPM1L, PPM1M, PPP1CA, PPP1R14C, PPP1R18, PPP1R1B, PPP1R9A, PPP2R5B, PRCD, PRDM6, PREX1, PRIM1, PRKAR2B, PRKCD, PRKCE, PRKCH, PRKD1, PRKN, PROCR, PRODH, PROM2, PRPF40B, PRPH, PRR13, PRR15, PRR22, PRR5-ARHGAP8, PRR5L, PRSS22, PRSS23, PRSS8, PSCA, PSG1, PSG4, PSG5, PSG9, PTCH1, PTGER1, PTGER4, PTN, PTP4A3, PTPN13, PTPRG, PTPRH, PXDC1, PXDN, QPRT, RAB11FIP4, RAB15, RAB19, RAB25, RAB30, RAB38, RAB3A, RAB42, RAB6B, RABAC1, RAD9A, RADIL, RAPGEF3, RARA, RARG, RASA1, RASAL1, RASD2, RASL10A, RASL10B, RASSF4, RBM4, RCE1, RCN3, RELL2, REPS2, RFTN1, RHBDL1, RHOBTB1, RHOD, RIMKLB, RIMS3, RIPK2, RMND5A, RNASE7, RND2, RNF103, RNF144A, RNF182, RNF223, RNF225, RNF24, ROBO4, ROS1, RP1, RPS6KA5, RPS6KA6, RPS6KB2, RPS6KL1, RRAD, RRAS2, RSAD2, RSPO4, RTL1, RTL5, RTL8B, RTL8C, RTL9, RUMY4, RUNDC3A, S100A14, SAA1, SACK1F, SALL4, SARAF, SBK3, SCARA5, SCEL, SCG2, SCIN, SCN1B, SCN4A, SCN8A, SCNN1A, SCNN1B, SDC2, SDC3, SDK1, SDR16C5, SECTM1, SEMA4D, SERAC1, SERINC5, SERPINB4, SERPINB5, SERPINI1, SERTAD4, SESN2, SESN3, SFRP4, SFXN4, SGCB, SGSM1, SH2D5, SH3BP1, SH3YL1, SHANK1, SHANK2, SHH, SHMT2, SHROOM2, SIGIRR, SIRPA, SIRPB2, SIVA1, SIX1, SIX2, SIX3, SKAP2, SLC16A14, SLC16A4, SLC16A5, SLC16A6, SLC16A7, SLC16A9, SLC17A5, SLC28A3, SLC29A4, SLC2A10, SLC2A6, SLC30A3, SLC31A2, SLC34A2, SLC40A1, SLC43A3, SLC48A1, SLC4A4, SLC5A4, SLC60A1, SLC6A12, SLC7A11, SLC7A5, SLCO2A1, SLFN5, SMAGP, SMC1B, SMIM10L2A, SMIM10L2B, SMIM22, SMPD1, SMPDL3B, SNTB1, SNX22, SORBS1, SORT1, SOWAHB, SOX2, SOX21, SP5, SP6, SPARC, SPEG, SPIN2B, SPINK4, SPINT1, SPOCD1, SPP1, SPRED3, SPRR2D, SPTB, SPTLC3, SRCIN1, SRGN, SRRM5, SSC5D, SSH3, SSTR1, ST14, ST3GAL5, STAC2, STARD13, STAT5A, STEAP1, STEAP2, STK31, STK32A, STK33, STK39, STOX2, STPG4, STRIP2, STX1B, SULT2B1, SV2A, SVEP1, SYBU, SYDE1, SYDE2, SYK, SYNE3, SYNE4, SYNGR1, SYNPO2, SYPL2, SYT12, SYT17, SYT8, SYTL1, SYTL4, TAL1, TAP1, TAS1R3, TBC1D30, TBC1D9, TBKBP1, TBX4, TC2N, TCEAL3, TCEAL9, TCF7, TCF7L1, TCIM, TCP11L1, TENM2, TENM3, TENT5C, TESMIN, TFAP2A, TFCP2L1, TGFB2, TGFBR3, TGM3, THBS1, THBS2, THBS3, THSD7A, TIMP1, TJP3, TLCD3B, TLE4, TLN2, TLR2, TLR4, TMC4, TMC5, TMC6, TMEM125, TMEM134, TMEM145, TMEM184A, TMEM209, TMEM217, TMEM255A, TMEM38A, TMEM40, TMEM47, TMEM59, TMEM98, TMOD2, TMPRSS11E, TMPRSS15, TMPRSS3, TMPRSS6, TMSB4X, TNF, TNFRSF11B, TNFRSF13C, TNFRSF19, TNFRSF8, TNFRSF9, TNFSF10, TNRC6C, TNS4, TNXB, TOP6BL, TOR1B, TP53I11, TP53INP1, TP53INP2, TP73, TPM1, TPPP, TPRG1L, TPSG1, TRABD2B, TRAF1, TRAM2, TRIB3, TRIM29, TRIM54, TRIM6, TRIM9, TRPS1, TRPV4, TRPV6, TSHZ2, TTC39A, TTC39B, TTLL7, TTYH1, TUBA1A, TUBAL3, TUBB2A, TUBB4A, TWF2, U2SURP, UGT8, UNC13D, UPP1, USP18, USP43, VEPH1, VGF, VIT, VPREB3, VPS37D, VSTM2L, VTCN1, VTN, VWA5A, VWCE, WDR90, WFIKKN1, WIPF3, WNK2, WNK4, WNT11, WNT9A, WT1, XDH, XXYLT1, YDJC, ZBTB18, ZBTB42, ZBTB47, ZBTB7C, ZDHHC24, ZFAND1, ZFHX2, ZKSCAN3, ZKSCAN4, ZMYND10, ZNF107, ZNF185, ZNF214, ZNF222, ZNF227, ZNF229, ZNF257, ZNF280A, ZNF354B, ZNF404, ZNF428, ZNF443, ZNF469, ZNF503, ZNF576, ZNF597, ZNF618, ZNF655, ZNF792, ZNF823, ZNF92, ZP3, ZSCAN31, ZSWIM4, ZSWIM5
